Paper: PMC12356350
Gene lists read by software from the paper's tables and supplementary files (Rummagene). Names were converted to human gene symbols, whatever the organism studied; row order is not kept.

Column: mmc4.xlsx-Table_S8-Gene
Genes (181): ADAMTS5 ADAMTS7 ADGRG6 ADK ADPRHL1 AFAP1 ALDH18A1 ANGPT1 ANKRD1 ANXA13 AOC1 ARHGAP24 ARID2 ARL5B BACH1 BAG3 BCAT1 BLK BNIP1 C1orf185 CAMK2D CAND2 CASQ2 CAV1 CC2D2B CCDC136 CCDC141 CCNL1 CDH18 CDKN1A CENPW CEP85L CHRNB4 CILP CLDN23 CLINT1 CNOT1 CPEB4 CREBRF CRIM1 CTAGE1 CTNNA3 CTSB CWC27 DEFB136 DKK1 DMRTA2 DPP6 DPT DSP EEF2KMT EFEMP1 EGFLAM EML6 EPAS1 ERBB4 EXOG FAAP20 FHL2 FHOD3 FIG4 GALNT8 GINS3 GOSR2 GSS HAND1 HDGFL1 HEMK2 HERPUD2 HEY2 HLF HMCN2 HSD17B6 HSPG2 ID2 IFT81 IGF1R IGFBP3 ITGB1 KALRN KCNB1 KCND3 KCNE1 KCNH2 KCNJ2 KCNQ1 KCNQ4 KLF12 KLHL38 LITAF LMF1 LRCH1 LSM3 MACIR MAEA MAF MAP3K7CL MAP9 MAPRE2 MECOM MEF2D MEIS1 MFHAS1 MICU2 MTSS1 MYBPC3 MYH6 MYH7 MYH7B MYO18B MYOCD NCK2 NDRG4 NDUFA9 NEDD9 NFAM1 NFIA NKX2-5 NME7 NOS1AP NR2F2 NRP1 OLA1 PDE4C PIK3R3 PPP1R3B PRDM16 PRDM6 PRKCA PRKCZ PTGES3 RBM20 RFFL ROS1 RSRC1 SCN10A SCN5A SENP2 SETBP1 SGIP1 SH3PXD2A SH3PXD2B SIPA1L1 SLC35F1 SLC4A3 SLC8A1 SNCAIP SP100 SPATS2L SPPL2C SPTBN1 SSBP3 SSH2 STK11 STRN SYNPO2L TBX20 TBX3 TBX5 TCEA3 THRB TKT TLE3 TMEM182 TMEM44 TNNT2 TRIB2 TRIM63 TRPC4AP TSC22D2 TTN VGLL2 VTI1A WNT11 WNT9B XKR6 XPO1 YIPF5 ZFPM2 ZNF568 ZNF592

Column: mmc5.xlsx-Table_S10-Gene
Genes (194): ADAMTS7 ADGRG6 ADK ADPRHL1 AFAP1 ALDH18A1 ANGPT1 ANKRD1 ANXA13 AOC1 ARHGAP24 ARID2 ARL5B ATP1B1 BACH1 BAG3 BLK BNIP1 C1orf185 CAMK2D CAND2 CASQ2 CAV1 CAVIN2 CC2D2B CCDC136 CCDC141 CCNL1 CDC23 CDH13 CDH18 CDKN1A CDKN2C CENPW CHRNB4 CILP CLDN23 CLINT1 CNOT1 CPEB4 CREBRF CRIM1 CTAGE1 CTBP1 CTNNA3 CTSB CWC27 DEFB136 DKK1 DMRTA2 DPP6 DPT DSP EFEMP1 EGFLAM EML6 EPAS1 ERBB4 EXOG FAAP20 FHL2 FHOD3 FIG4 FNDC1 FNDC3B GALNT8 GINS3 GNA12 GOSR2 GSS HAND1 HDGFL1 HEATR5B HERPUD2 HEY2 HLF HMCN2 HSD17B6 HSPB7 HSPG2 ID2 IFT81 IGF1R IGFBP3 ITGB1 KALRN KCNB1 KCND3 KCNE1 KCNH2 KCNJ2 KCNQ1 KCNQ4 KLF12 KLHL38 LITAF LMF1 LRCH1 LSM3 LTBP3 MACIR MAF MAP3K7CL MAP9 MAPRE2 MECOM MEF2D MEIS1 MFHAS1 MICU2 MKLN1 MPPED2 MRTFB MTSS1 MYBPC3 MYH6 MYH7 MYO18B MYOCD NCK2 NCOA2 NDRG4 NDUFA9 NEDD9 NFIA NKX2-5 NME7 NOS1AP NR1H3 NR2F2 NRAP NRP1 PDE4C PIK3R3 PKDCC PPP1R3B PRDM16 PRDM6 PRKRA PTGES3 RARRES1 RBM20 RFFL RNF150 ROS1 RSRC1 SCN10A SCN5A SENP2 SETBP1 SGIP1 SH3PXD2A SH3PXD2B SIPA1L1 SLC12A7 SLC35F1 SLC4A3 SLC4A4 SLC8A1 SNCAIP SOX5 SP100 SPATS2L SPPL2C SPTBN1 SSBP3 SSH2 STK11 STRN SYNPO2L TBX20 TBX3 TBX5 TCEA3 THRB TKT TMEM182 TMEM44 TNNT2 TRIB2 TRIM63 TSC22D2 TTN VGLL2 VTI1A WNT11 WNT9B WT1 XKR6 XPO1 YIPF5 ZFPM2 ZNF568 ZNF592

Column: mmc11.xlsx-Table_S16-Nearest_coding_geneLead_SNP
Genes (108): ADAMTS5 ADGRG6 ADK ADPRHL1 AFAP1 ANKRD1 ARHGAP24 ARID2 BAG3 BCAT1 BMP2 C1orf185 CAMK2D CAND2 CASQ2 CAV1 CC2D2B CCNL1 CDH13 CDKN1A CENPW CILP CPEB4 CTAGE1 CTNNA3 CWC27 DENND2B DKK1 DMRTA2 DPT DSP EPAS1 ESRRG FAAP20 FHOD3 FNDC3B HAND1 HDGFL1 HEY2 HLF HMCN2 HSD17B6 HSPG2 IFT81 IGF1R IGFBP3 JUP KCND3 KCNE1 KCNJ2 KCNQ1 KCNQ4 KDM1B KLF12 LITAF LRCH1 LSM3 MACIR MAEA MAP9 MAPRE2 MECOM MEF2D MEIS1 MICU2 MKLN1 MYO15A MYO18B MYOCD NCOA2 NFIA NME7 NOS1AP NRP1 PDE4C POP5 PPP5C PRDM16 PRDM6 PRKCA RBM20 RFTN2 RSRC1 SENP2 SETBP1 SGIP1 SH3PXD2A SH3PXD2B SIPA1L1 SLC35F1 SNCAIP SPATS2L SPPL2C SPTBN1 SS18 SSBP3 SSH2 TCEA3 TKT TLE3 TMEM182 TMEM44 TRIM63 TSC22D2 VTI1A YIPF5 ZEB2 ZFPM2
